Paper: PMC11727256
Gene lists read by software from the paper's tables and supplementary files (Rummagene). Names were converted to human gene symbols, whatever the organism studied; row order is not kept.

Column: ADVS-12-2404491-s002.docx-1-Thyroid_cancer
Genes (28): PROS1 MDK CHI3L1 SFTPB DUSP6 TNFRSF12A CD55 S100A1 CITED1 LGALS3 ANXA1 SLC34A2 C19orf33 KRT19 SLPI PDLIM4 CCND1 ZCCHC12 NPC2 CST6 S100A6 CLDN1 FN1 CTSH SDC4 SERPINA1 APOC1 TACSTD2

Column: ADVS-12-2404491-s002.docx-1-Normal_tissue
Genes (28): CCNL1 GOLGA8B CCL14 FBLN1 CORO6 CRABP1 ARGLU1 CCL21 APOD EPOR C1QTNF1 AKAP8L DCN GSTM2 CCNL2 FABP4 C1S PGGHG EFEMP1 HBA1 C7 GOLGA8A CFD AP1G2 COL6A1 CLASRP C1R FAM193B

Column: ADVS-12-2404491-s002.docx-1-Normal_tissue_1
Genes (26): HBA2 HBB NPIPB3 HOOK2 PLCG1 MAT2A PAN2 RAP1GAP LENG8 PKHD1L1 NPIPA1 NPIPB5 INPPL1 MT1F MYO15B PAX8 MT1H MBD6 NDRG2 PLEKHH1 PNISR MT1G NNMT PLA2G6 PILRB MAN2C1

Column: ADVS-12-2404491-s002.docx-1-Normal_tissue_2
Genes (11): TAGLN SLC26A7 TPM2 TPO TNS2 SPARCL1 SOD3 TFF3 TSPYL2 SERPINF1 RPS4Y1

Column: ADVS-12-2404491-s002.docx-2-Malignant_footprint
Genes (18): ARMCX3 TESC CTSC NPC2 CHPT1 APOC1 ENTPD1 CTSH LGALS3 TSC22D1 TPD52L1 ANXA1 IGSF1 ECRG4 NMB ZCCHC12 AGR2 TACSTD2

Column: ADVS-12-2404491-s002.docx-2-Metastatic_footprint
Genes (16): B2M SSR3 COL8A1 NRP2 PROS1 AOPEP PDLIM1 SLC34A2 PDZK1IP1 ARHGDIB MDK RPS29 PCSK2 EEF1A1 CTSS SERPINA1

Column: ADVS-12-2404491-s003.xlsx-Sheet1-ABCB4
Genes (31): ARHGAP22 BRSK2 ABCB9 AIM2 KL CAMP BHLHE41 ACTA2 BMX CD24 PECAM1 ALOX5 ANKRD55 ADAMTS3 CCR6 ATP8B4 ASGR1 APOBEC3G ACHE CD3G COL15A1 CD28 BCL2A1 ACAP1 FLI1 AIF1 ACP5 S100A6 TG SLC36A2 CA8

Column: ADVS-12-2404491-s003.xlsx-Sheet1-ADAM28
Genes (32): ALOX15 CD8A P2RX5 EHD3 ASGR2 CCL5 CDH1 AMPD1 CD247 PGGHG CDC25A CELA1 APOBEC3A CNN1 CD2 C3AR1 IYD CCDC102B CASR AKAP8L GDF10 CD3E BARX2 PDGFRB ADRB2 AZU1 BANK1 CCL4 ADAMDEC1 CCL13 BIRC3 FN1

Column: ADVS-12-2404491-s003.xlsx-Sheet1-BACH2
Genes (32): CD40LG CD5 CXCR6 BLK BCL11B VDR PECAM1 CD8B CCND2 CCL1 CCR2 C1orf54 AP1G2 CHI3L1 CD300A CD3D PRLR CCR3 CSPG4 CCL14 NPC2 HEXIM1 KRT7 APOL3 LEP ANGPT4 AQP9 COL4A1 BMP2K CCL17 CCR5 LOX

Column: ADVS-12-2404491-s003.xlsx-Sheet1-BCL7A
Genes (31): PDGFRB CCL20 UCP1 BST1 IFNG CD160 COL8A2 TPO CD244 TAGLN CDHR1 CCL22 BPI CCL18 CD7 FGFR1 MUC1 CRTAM ICAM1 BMP4 CD6 BFSP1 CD1A APOL6 CHI3L2 FCGR2B CDK6 APOD ANPEP SERPINA1 CD1D

Column: ADVS-12-2404491-s003.xlsx-Sheet1-BEND5
Genes (32): DIO1 CCL23 ARGLU1 ACTA2 CTSW CD33 CD70 DSC1 DPP4 CCL7 CD1B CSF1 CLC P4HA1 CXCL13 BTNL8 ARRB1 IFNA10 ITGB3 IL17A CEACAM8 CIDEA CD80 DEFA4 WNT2 ANXA1 KRT14 TOP6BL KLRC4 CD96 CYP27B1 RGS5

Column: ADVS-12-2404491-s003.xlsx-Sheet1-BRAF
Genes (31): PRDM16 EPHA1 DES FASLG CDH12 CXCR5 CCR2 GZMH SLC26A7 CXCL5 DACH1 BMP5 CPA3 CASP5 CD180 CFP CCR10 CD1C WFDC1 IL7 LIME1 CEMP1 IL26 CD86 KRT3 CMA1 EPB41 LRP2 SELE C5AR1 PGGHG

Column: ADVS-12-2404491-s003.xlsx-Sheet1-CD19
Genes (29): CD1E C5AR2 CYP27A1 CD209 CSF2 RGS5 GNLY S100A1 CLEC7A LHCGR VCAM1 SLC16A11 NOTCH3 ETS1 CLEC2D PTH DAPK2 GZMM PIK3IP1 CTSG ANPEP CD27 DGKA CHST7 PRKCD LHX8 CCL19 C1QTNF1 IL2RA

Column: ADVS-12-2404491-s003.xlsx-Sheet1-CD22
Genes (30): FZD3 IL3 RPRM SCGB1A1 CXCL3 RAB3A FLT3LG CD4 FCN1 FBXL8 CCL8 CTHRC1 GZMA ABCC9 CD38 C1R SLC34A2 FOXE1 CLIC2 ELANE DEPDC5 EPSTI1 DCSTAMP DHRS11 CRISP3 MCAM IL18RAP COLQ LY86 CDA

Column: ADVS-12-2404491-s003.xlsx-Sheet1-CD37
Genes (29): PBXIP1 KCNJ8 GPC4 MUC5AC ICA1 PROCR C1S GZMB MC2R CTLA4 HDC IL4 DES EGR2 CCR7 CEACAM3 GAL3ST4 CST7 KLRB1 DHX58 COL15A1 NMBR FAM124B DENND5B ADGRE1 HPSE CTSH CD68 KRT13

Column: ADVS-12-2404491-s003.xlsx-Sheet1-CD69
Genes (28): LGALS3 TP63 EAF2 KLRC3 CD248 IL9 FAM174B GALR1 GJB2 CHST15 IL12RB2 NPIPB15 GASK1B FHL2 RADX RASA3 IL18R1 ICOS FFAR2 ADGRE3 CLEC10A NLRP3 C7 ETV3 HK3 CD40 TEK EFNA5

Column: ADVS-12-2404491-s003.xlsx-Sheet1-CD72
Genes (28): IGSF6 GNG7 EPCAM EPN2 DLK1 IL1A S100A12 FCER1A CLEC4A VTN CCL14 FLT4 PNOC IL21 HTR2B IL2RB CREB5 CXCL10 DUSP2 FOXP3 GRAP2 FBLN5 PIKFYVE ORC1 SDC4 KLRD1 FCER2 RCAN3

Column: ADVS-12-2404491-s003.xlsx-Sheet1-CD79A
Genes (28): KLRF1 IL1B CSF3R LAT CYP11B2 MARCO CRYBB1 TEK GFI1 ITIH5 RPL10L SP140 IL7R KIR2DL1 CLDN1 IL12B RRP9 UPK3A GPR25 FOSB GZMK APLN FRMD8 LOX CCL21 CXCL11 CITED1 FLVCR2

Column: ADVS-12-2404491-s003.xlsx-Sheet1-CD79B
Genes (27): NF2 KLRG1 MMP9 GIPR HOXA1 LUM KIR2DL4 SKA1 KLRK1 CMKLR2 TRAT1 KRT19 ITK FPR3 CCNL1 TLR2 NOTCH3 VNN1 OCLN CXCL9 IL33R LCK VWF KYNU CXCR1 FES SPIB

Column: ADVS-12-2404491-s003.xlsx-Sheet1-CR2
Genes (23): MAP4K1 KIR2DS4 MDK NOS3 HPGDS IL5 CCNL2 GPR171 LAMP3 GPR183 LEF1 CYP27B1 FZD2 TNFRSF13B MAGEA11 PLA2G7 TLR4 DPT NAALADL1 FRMD4A ANGPT1 H2AC8 CXCR2

Column: ADVS-12-2404491-s003.xlsx-Sheet1-FAIM3
Genes (21): PLEKHF1 ADRB1 LY9 GSTT1 LTC4S GPR65 DPEP2 POSTN TRAF4 GPR19 PASK PPBP GGT5 CFD DUSP6 THBD ZIC1 CRABP1 MAP3K13 KIR3DL2 EBI3

Column: ADVS-12-2404491-s003.xlsx-Sheet1-FCRL2
Genes (21): MS4A2 MYH11 ADGRG3 TNFRSF12A MAP4K2 MARCHF3 MSC GYPE HIGD1B MMP14 HCK LTA CLASRP PVRIG ADRB2 PDCD1 ZFP36L2 HLA-DQA1 PLVAP ADGRE2 HNMT

Column: ADVS-12-2404491-s003.xlsx-Sheet1-FRK
Genes (20): MMP12 PDCD1LG2 ZNF442 HRH1 NCR3 MCAM IL5RA PTPRCAP COL6A1 ACKR1 INKA2 HESX1 MYB ADRB3 HIC1 MS4A3 S1PR5 MAP9 FABP4 COL6A2

Column: ADVS-12-2404491-s003.xlsx-Sheet1-GPR18
Genes (16): NOX3 TBX21 RIPOR2 P2RX1 RSAD2 FABP4 PPFIBP1 SH2D1A CORO6 ACTC1 SLCO1C1 MS4A6A COLEC11 IDO1 NKG7 APOC1

Column: ADVS-12-2404491-s003.xlsx-Sheet1-HHEX
Genes (20): SFTPB PAQR5 SERGEF RNASE6 TNFRSF9 FCGR3B VTN KIRREL1 TEP1 CRABP1 NTRK1 ASPN SLCO5A1 ANKRD1 IRAG2 IFI44L TMEM100 SIRPG PRF1 NME8

Column: ADVS-12-2404491-s003.xlsx-Sheet1-HLA-DOB
Genes (20): ANGPTL2 PDE4DIP LAIR2 RAB27B PRG2 NPL STEAP4 DCN IRF8 SLC7A10 NCF2 SCN9A TBX1 TMEM255A TTC38 TACSTD2 FFAR2 TCF7 PRR5L ADGRF5

Column: ADVS-12-2404491-s003.xlsx-Sheet1-IL4R
Genes (18): LMO7 KCNA3 UBASH3A MACF1 PDLIM4 FPR1 ZBP1 SEPTIN8 LILRA4 ATP13A5 RENBP TMEM26 EFEMP1 RGS13 NR4A3 ST8SIA1 PTGDR SLAMF8

Column: ADVS-12-2404491-s003.xlsx-Sheet1-KIAA0226L
Genes (19): PTGER2 MYH6 TCF21 SCARA5 LAG3 FPR2 ZNF135 KCNG2 VILL AOC3 PLEKHH1 STXBP6 ZCCHC12 ABCG2 OSM SLC12A8 SLC15A3 NCOR2 TREM2

Column: ADVS-12-2404491-s003.xlsx-Sheet1-LINC00921
Genes (16): WNT7A ADIPOQ RAP1GAP WNT5B TEC TNFSF14 PODXL CLDN1 IGFBP3 NEXN LTB HAL TRIB2 P2RY10 LILRA3 ANGPT2

Column: ADVS-12-2404491-s003.xlsx-Sheet1-MEP1A
Genes (15): TPSAB1 CCND1 LILRB2 ACTG2 MBL2 P2RY14 CFD TXK FBLN1 MAN1A1 NOSTRIN HSPA6 INPP4B TSHR DPEP1

Column: ADVS-12-2404491-s003.xlsx-Sheet1-MICAL3
Genes (14): ADAMTS5 NOD2 CST6 NPAS1 MUSTN1 ZNF324 ZAP70 LILRA2 ACVR1C P2RY2 VIM MFSD2A MANEA HOOK2

Column: ADVS-12-2404491-s003.xlsx-Sheet1-MS4A1
Genes (12): ZBTB10 PLA1A C19orf33 NTN3 COL5A1 ACVRL1 SLC2A4 LST1 MAST1 PDE6C SOD3 PTH1R

Column: ADVS-12-2404491-s003.xlsx-Sheet1-NIPSNAP3B
Genes (12): MROH7 PKD2L2 LPIN1 IFITM1 SLPI PCDHA5 HSPB6 MAK PTGIR TNS2 CD248 AQP1

Column: ADVS-12-2404491-s003.xlsx-Sheet1-P2RX5
Genes (11): PLCH2 MEFV RRAD TPO PI16 MZB1 PLIN1 RASSF4 RGS1 MYLK TBX18

Column: ADVS-12-2404491-s003.xlsx-Sheet1-PSG2
Genes (12): CHI3L1 PILRB PAX7 LMOD1 SIGLEC1 NT5E PCK1 PMCH TNXB RASIP1 MGAM RNASE2

Column: ADVS-12-2404491-s003.xlsx-Sheet1-RALGPS2
Genes (12): PDK1 ITGA1 PPARG SLAMF1 PLCG1 RRP12 CD55 MMP2 FLI1 MMP25 PTPRG MFGE8

Column: ADVS-12-2404491-s003.xlsx-Sheet1-RASGRP2
Genes (12): SLC2A6 TIE1 RETN MNDA COL14A1 RYR1 ALPL SPEG PROS1 SAMSN1 MT1G RASGRP3

Column: ADVS-12-2404491-s003.xlsx-Sheet1-SLC12A1
Genes (11): SMPD3 SOCS1 EHD2 REN SEC31B IGFBP6 MXD1 MEST PAX8 COL1A1 APLNR

Column: ADVS-12-2404491-s003.xlsx-Sheet1-STAP1
Genes (11): SMPDL3B RBPMS2 TLR7 COL5A2 SEPTIN5 SIK1 RPS4Y1 ADM2 NFE2 MYO1B NRP2

Column: ADVS-12-2404491-s003.xlsx-Sheet1-TCL1A
Genes (11): COG7 ST3GAL6 MAP3K7CL SIT1 SPAG4 SERPINF1 TLR8 P2RY13 STAT6 ADAMTS1 FBN1

Column: ADVS-12-2404491-s003.xlsx-Sheet1-UGT1A8
Genes (11): TFE3 ST6GALNAC4 TRPM6 TNFAIP6 PNISR P2RY14 SKAP1 FKBP10 RPRM PADI4 SLC38A11

Column: ADVS-12-2404491-s003.xlsx-Sheet1-VPREB3
Genes (11): GJA4 TGM5 PAN2 CPPED1 PGLYRP1 ZNF165 WIF1 TNIP3 FABP4 SPOCK2 HEYL

Column: ADVS-12-2404491-s003.xlsx-Sheet1-ZNF286A
Genes (10): GPIHBP1 SSX1 ZNF222 PLEKHG3 TRPM4 LGR6 CAVIN1 TMEM156 MAN2C1 GNB4

Column: ADVS-12-2404491-s003.xlsx-Sheet1-Unnamed_39
Genes (10): CDH11 MSRB3 FHL2 AGT TNFRSF17 ZBTB32 TNFRSF11A QPCT FAM193B MSX1

Column: ADVS-12-2404491-s003.xlsx-Sheet1-Unnamed_40
Genes (9): CCN2 UGT2B17 SLC1A5 LOX AKT2 PTCH1 TNFRSF4 REPS2 SLC26A7

Column: ADVS-12-2404491-s003.xlsx-Sheet1-Unnamed_41
Genes (6): TAGLN ACSL1 FBLN2 SELL KLK1 RASL12

Column: ADVS-12-2404491-s003.xlsx-Sheet1-Unnamed_42
Genes (5): SPARCL1 ARHGEF15 STEAP4 IGF1 ZBTB44

Column: ADVS-12-2404491-s003.xlsx-Sheet1-Unnamed_43
Genes (6): TLR2 BCAT2 PRRX1 CARD10 WWP2 TFF3

Column: ADVS-12-2404491-s003.xlsx-Sheet1-Unnamed_44
Genes (6): COL6A3 PNPLA2 SSPN CLEC14A INPPL1 TNFRSF10C

Column: ADVS-12-2404491-s003.xlsx-Sheet1-Unnamed_45
Genes (7): TYR CTSK TREM1 NDRG2 DLL4 OTUD1 CIDEC

Column: ADVS-12-2404491-s003.xlsx-Sheet1-Unnamed_46
Genes (6): NNMT C1S ESM1 TREML2 CDO1 FAS

Column: ADVS-12-2404491-s003.xlsx-Sheet1-Unnamed_47
Genes (6): MBD6 VASN VNN2 APOC1 EXOC3L1 GREM1

Column: ADVS-12-2404491-s003.xlsx-Sheet1-Unnamed_48
Genes (5): SPON2 LENG8 GIMAP5 MMP2 PDGFD

Column: ADVS-12-2404491-s003.xlsx-Sheet1-Unnamed_49
Genes (5): TCF21 MMRN2 POSTN SMOC1 MAT2A

Column: ADVS-12-2404491-s003.xlsx-Sheet1-Unnamed_50
Genes (5): NOTCH4 PRXL2C NPIPB3 PCSK6 LOX

Column: ADVS-12-2404491-s003.xlsx-Sheet1-Unnamed_51
Genes (5): NPR1 COL6A2 AOC3 COL8A1 FABP4

Column: ADVS-12-2404491-s003.xlsx-Sheet1-Unnamed_52
Genes (5): PRKCH SEC24D ENTPD2 ZBTB16 GOLGA8A

Column: ADVS-12-2404491-s003.xlsx-Sheet1-Unnamed_53
Genes (5): NPIPA1 CXCL8 KCNAB1 GULP1 RASGRP3

Column: ADVS-12-2404491-s003.xlsx-Sheet1-Unnamed_54
Genes (5): MYLK4 FZD4 TSPYL2 ROBO4 CYP1B1

Column: ADVS-12-2404491-s003.xlsx-Sheet1-Unnamed_55
Genes (5): KIF1C PLA2G6 TRIP10 SCARF1 CCL11

Column: ADVS-12-2404491-s003.xlsx-Sheet1-Unnamed_56
Genes (5): SOX18 EPOR FGF7 CD55 IRAG1

Column: ADVS-12-2404491-s003.xlsx-Sheet1-Unnamed_57
Genes (5): SOX7 PTX3 HBA2 JPH2 MAOB

Column: ADVS-12-2404491-s003.xlsx-Sheet1-Unnamed_58
Genes (5): SPNS2 MMP3 ITGA9 SOCS1 MT1F

Column: ADVS-12-2404491-s003.xlsx-Sheet1-Unnamed_59
Genes (5): NNMT THSD1 KCNMB1 FRZB TPM2

Column: ADVS-12-2404491-s003.xlsx-Sheet1-Unnamed_60
Genes (5): NOX4 AOC3 COL12A1 APOLD1 PKHD1L1

Column: ADVS-12-2404491-s003.xlsx-Sheet1-Unnamed_62
Genes (5): CD36 CYP27A1 DMPK PRG4 HBA1

Column: ADVS-12-2404491-s003.xlsx-Sheet1-Unnamed_63
Genes (5): RNASE1 GSTM2 PKD2 EBF2 SH3BGR

Column: ADVS-12-2404491-s003.xlsx-Sheet1-Unnamed_64
Genes (5): ITGA8 GOLGA8B CCN2 MNDA CCL19

Column: ADVS-12-2404491-s003.xlsx-Sheet1-Unnamed_66
Genes (5): CLEC4G FOXF1 NPIPB5 AR ADAMDEC1

Column: ADVS-12-2404491-s003.xlsx-Sheet1-Unnamed_67
Genes (5): GDF10 HHIP HAS1 HBB ACKR5

Column: ADVS-12-2404491-s003.xlsx-Sheet1-Unnamed_71
Genes (5): TWIST2 FOXF1 MYO15B GJC1 DEPTOR
